Paper: PMC11963662
Source: Rummagene, which extracts columns of genes from supplementary tables. Genes are given as human symbols even where the study used another organism, and not in the table's order.

Column: 13046_2025_3365_MOESM2_ESM.xlsx-GeneID-Gene_1
Genes (2022): GPN3, CD44, GNA13, CDK2, KIF7, LAMA5, HABP2, ELMO3, CUX1, MCF2, TEN1, TXNRD1, KANK1, TMCC2, MRTO4, WDR1, PRDX2, STX1A, VAV3, TOP2B, N4BP3, SRP68, IMP3, ADCY7, PTPRU, PCM1, MTX2, ELFN1, SRSF7, MYO6, PRR30, SIKE1, TEX9, ROCK2, PRKAG2, CMTR2, DDR2, PLCG1, NELFB, CNOT9, RBM5, CDK14, XRN2, SMG5, SYNJ2, KRT34, DCDC1, MYOF, OR1J4, BCAT1, NUDC, DDX27, PILRB, SAMM50, STAT1, AP3S1, SNRPA, FMR1, SENP6, OR5P2, REPS1, THRB, NBEA, NPHP1, DEUP1, ALK, P2RX6, PNISR, RAB1A, EP300, RGPD5, FLOT1, RAG2, PDS5A, KRT85, KIF2A, ACADM, PTPRG, KCNT1, LDHAL6A, LDHAL6B, MBD5, CXXC1, CPNE5, ILF3, MOB2, TPH1, MYO1F, MVP, CBX5, RHOQ, DRP2, BNC1, MYO1G, RIC1, LAMB3, UTP11, LAG3, AMH, CALM2, PSMD4, KRT8, PRAG1, FZR1, EME2, BNC2, NONO, CLGN, WDR75, NACA2, LDHB, NOSIP, RBM42, LEMD2, ACTG1, DDX59, PNMA2, TRAF3, DCPH1, TBL1Y, RCL1, EIF3I, NCOA2, UBAC1, PTPRD, PHRF1, AIFM1, RACK1, FOXN2, NEFL, GIT2, ALMS1, GSTM2, MTFR2, KRT81, FGFR4, LSM3, ERAL1, FOXR2, PI4KA, FIBP, WWC1, PDIA2, JUNB, RBBP4, TMOD1, MAP7, PLD5, RNF6, MC2R, MRS2, TPX2, FRAT2, CSMD2, KCNT2, INTS10, SRSF1, KANK4, RYR3, THOC3, PRB4, XPO4, RORB, LAMB2, NOL12, LZTS3, MTMR2, ALDOB, EMP3, THAP9, KRT86, TPM4, HVCN1, NOL7, GATB, NOL10, MTX3, AP3M1, MCAM, SEPTIN4, KIF27, PDGFC, NWD1, MYO15A, MYADM, SPECC1, BRAP, NCBP2, SIMC1, UBE3A, ADNP2, AGR3, FRRS1, RBM39, RGPD8, SKP1, DRC11, POLR1C, ANO2, MORC1, TCEA1, ORC4, DDX10, EIF1, AP3B1, SRSF9, TLR9, HHAT, FRG1, CHP1, TEX10, LPXN, PGK1, NOP16, PDIA3, PDCD11, WSCD1, ACTN4, RBM15, SP100, STAB2, PTPRE, DDX56, CDSN, PPIL4, MYH13, PCNA, ARPC4, TTLL2, ARPC3, VPS8, PAGR1, FOXI2, EVA1A, SRPRB, FOSB, EIF3F, SATB2, POGZ, MRAP2, NKPD1, PABPC5, BRD8, ABCD3, NAA16, LZTS2, MTOR, URB2, SMOC1, LAMC3, TBL3, MYL6B, HYPK, MATR3, GBP6, TAF7, PTPRR, TOR3A, GRIP1, UBB, CHD9, EHD4, TMC4, HNRNPC, NOC2L, UTP18, DENR, LSM8, ARV1, NIN, NEDD4, PDIA5, GNAT3, MYH7B, PLVAP, KIF5C, FOSL2, ETFA, POLR2C, EHBP1, CETN1, SOCS6, HDGF, CSN2, MCM3, BEND6, KLK11, CNTN2, CCN2, RALYL, STK10, ABCF1, WDFY3, GALP, SAMD9, CIB2, GALK1, ITM2B, FUS, AIMP1, USF2, HSF5, RAD18, ING5, HCAR3, KMT2C, ARF1, UBAP1, CSPG5, STK26, MTA3, AP4E1, BSCL2, CNST, ITPR2, RINT1, TRNT1, WDR37, TEX30, LAMB1, PSMD2, GOSR2, RRP15, AP3D1, SGPL1, EMG1, ITGAL, ASAH2, ASGR1, EVI5, HBD, WDR12, IFIT3, CDYL, ASPH, KPNB1, CWC25, SYT13, GGN, TMTC3, MPP3, ING4, SYDE2, BSPRY, CENPB, TYRO3, RBM3, TAS2R60, MTM1, HNRNPL, SENP3, ISG20, SF3A3, VPS16, HNRNPK, ABCG5, LMOD1, DPM1, RBL2, EHD3, PRDX6, NCOA3, EIF3B, UQCRC2, INAVA, MUC16, DTX4, DGKE, SUPT6H, EDF1, P4HB, PTPRS, RAB1B, DHRS7, LMO7, SUMO4, CPNE9, BRD9, BLK, FTO, TMOD2, THOC6, DDX4, SDC4, SRSF8, AAAS, ETS1, ARMC5, LRP10, NUBPL, EMD, KRR1, AP2B1, STOM, RPAP2, PHKG2, NUP85, ITIH3, RBM22, CBLB, CUL1, TNNC2, GSDME, CENPV, BOP1, E2F5, HMGN1, PELP1, SART3, TBL2, PDYN, DAPK1, XRCC5, PLCL2, RPF2, SET, FBXO25, HNF1A, REPS2, MTUS1, ABCB7, H1-0, CBR1, NR2F6, MYO5C, MCM9, MANF, MYO3B, FYN, ZBBX, BATF3, AP2M1, OFD1, OR8U8, MFNG, CEP44, SRSF6, MAPK8IP3, MTUS2, DTD1, CDC23, PPID, STMP1, DHX30, RGL3, NMT1, FANCE, GNL3, C6orf58, RTN1, CHERP, FMO2, FYCO1, UHRF1, PCBP4, RPL14, CDHR2, OR8U9, NLRP6, GNA12, SFPQ, ICAM3, CENPF, SYNE2, MISP, EVA1B, BBX, HDAC8, MX1, TRHDE, DET1, BBOF1, GNAT1, SYVN1, SF3B2, MTCL1, KCTD9, FGF11, SRPK1, OAS3, CNOT3, HDAC6, TICRR, LYRM9, TEAD2, ETNK2, DHX34, HSPB8, C2CD3, SETX, CCN1, KRT37, FGFR1, LMF2, CCDC7, WBP11, UTP15, CDK12, COMT, MUC6, PALD1, KCNU1, ACOT8, CHD2, RBM27, GRIK4, ABCG2, NIP7, ARPC5, RAD50, IL1R1, SLU7, DRD2, CCER1, CDC45, BOD1, UBTF, MYO9A, KMT5C, ARF4, SF3B5, GAS7, LMNB2, ATM, SSR1, JADE3, PDE7B, WNK4, DHX8, MUC3A, RAB8B, EVPLL, ZFPL1, NAA11, TPR, FAS, FMN2, CPSF1, KRT84, MYL1, OTOG, FBXO10, UBE2I, LDHC, KIN, RAB13, FOXM1, CGB1, PDIA6, PAQR5, TMED1, AP2S1, UTP6, SLK, RBM25, MAMSTR, FXR1, DLG5, ELK3, RAD17, GNAS, CNTD1, CNN1, NOP53, GUCY2D, ADNP, RO60, PDZD4, HDAC5, GET4, MCM5, MYO1E, BUB3, KRT7, SELENOP, MCTS1, EXOC6, CDIPT, RBCK1, XPO1, CTC1, RBM26, TBCD, SPC24, VIP, PALM3, H2AZ2, HDAC2, ACTA1, BSN, BRD4, TEDC1, DLL3, INTS5, CMC2, SQOR, BST2, SKP2, TTI1, SNW1, ACTN2, CD209, TRIM21, VAV1, XRRA1, RBM19, PMVK, DDX51, MITD1, WDR46, THOC1, CYLD, HID1, SYPL2, POLR2A, DAB1, PRDX1, CMYA5, TXLNG, RFC3, ZMIZ2, U2AF1, ECEL1, SUN2, SPAG6, SEPTIN7, AP1B1, ABCD1, TPGS1, MTMR9, DDX54, POTEF, NLRP5, FAN1, ENKD1, UBL4A, REXO4, PA2G4, OTOF, PPM1M, BCAR3, SF3B6, VPS45, BEST4, SRPK2, SCYL3, MISP3, TBL1X, H2AX, KCNH4, RRP12, JAG2, POMC, PDP1, ANXA1, AHCTF1, SAP18, NAGS, PTPA, FGFR2, TPM3, SUDS3, JMJD4, CNTN3, FKBP3, SRSF5, NOL11, NLRP9, KLC3, CENPM, OPA1, ATAD2, TRMT5, THOC7, SELENOT, RHPN1, NAA15, NCBP3, HSPB1, WDR3, FANCI, GNAI3, SF3B1, OASL, KRT83, SUN1, IGFN1, TNIP2, SYTL2, RNF20, TOE1, SUPT5H, GTF2I, TOP1, POLR2B, TLK2, TMCC1, KIF2B, EBNA1BP2, ATF6B, SUMO2, ECH1, RBBP7, EPHA7, ZMYM3, CD55, DEDD, SGO2, WNK2, NEK5, SMU1, BRD2, MDN1, FOXR1, EPCAM, ABCA3, UTP25, ACOX3, MYO5B, CMC1, FBN1, ELOC, RING1, PARG, PYHIN1, STS, ATP6V0A1, CDCP1, RBM17, FETUB, TUFM, CDK17, SMC3, ZFP1, HKDC1, RSU1, SMC2, PLEC, TLR7, TBCEL, EXT1, AURKB, TAF15, VPS53, MYH2, XRCC6, DPEP2, MPRIP, PRSS50, CHMP6, THAP3, TENT4B, BAZ1B, MLLT10, CHKB, EDEM1, TGM2, BUB1B, DDX41, CETN2, SNX2, DNAJC19, HDX, CORO6, MYOM3, CTCFL, RNF40, DDX47, NSMCE3, ABCF2, ERP29, MYRIP, CDC42, PEX10, PPIA, PDCL2, CPNE6, TBPL1, ESRP2, MTDH, RAI14, PDE2A, VMO1, MEAF6, GCC2, HIP1, TMPRSS15, GFAP, OR4A5, UBA7, SMYD4, G2E3, CCPG1, NLE1, U2AF2, GLOD5, HHIP, ACLY, ATP6V1D, SLC30A1, TEX47, NASP, FAT3, SON, LMNA, EIF3M, DDX24, BFSP1, CKAP4, AGK, PABPC1, GGA2, EIF3K, NOC4L, PLPP2, PLTP, RBM14, NUP37, NEK1, MED23, TAF1L, CPNE4, NRK, CHD3, CPNE8, CEBPB, MYEF2, RPN1, VPS35, LACC1, GSAP, DDX53, SLC25A10, ASXL2, GSPT2, PGK2, SPEN, DAPK2, SELENOS, CASP9, KNOP1, ANXA4, POLR2J, NUMA1, EIF1B, RILP, KCNG4, LOXL4, NSA2, FLT3, SRRM2, PPP1CA, STRBP, TBX21, BCOR, GNAL, RBM20, GCNA, AP5B1, COG7, TBPL2, RGS14, SF3A1, SMC5, FGFR3, UGT8, GRSF1, PABPC3, GGA1, ADA, IFNB1, DCAF1, DUS1L, TLR1, MED14, FERMT3, NPHP3, PMP22, CNNM3, TAB1, PTGIS, RPP30, MYH11, HAUS3, THOC5, DSCAM, ANKS3, SMC1A, SETD3, RALY, PRR5, CDCA5, RGPD3, TAOK3, SP3, ATRN, KRT82, HSPA9, CHFR, RAB3D, IMP4, SATB1, UTP20, MKLN1, CIITA, SMC6, PCBP3, STAG3, NCBP1, TMA7, HMMR, UTP4, G3BP1, MMP9, MYO1A, EME1, ZC3H4, CCT6A, PPM1G, MNT, WDR55, LRRC2, PDIA4, TGM5, AVEN, CADM1, SMG8, TBC1D32, SENP1, FBXW7, DHX29, FAF2, GTSE1, MACC1, CDC27, MSH6, G6PD, COQ7, RTCB, RCC1, CENPN, AATF, ZW10, LSR, STIP1, SRP72, KIF2C, TTBK2, SZT2, MYH8, KASH5, DAAM2, GSTM4, PHF2, KANK3, NSUN4, PODN, BBS12, MIEF2, PPIH, GBF1, BCAS2, GRK4, CPNE3, P2RX2, OS9, HOOK3, NBAS, GSTP1, SYCE1, HPS1, PGAM5, TECTA, HIRA, DDX46, MICU1, ACOT9, PKP2, PSIP1, MLEC, SLC44A4, TPTE, MYO1B, PDCD6, MCM6, SKA1, ETFB, SCG3, ULK4, BAG2, PPIC, GDF1, PLCB3, KRT38, MUC13, FRAT1, VAMP5, CTBP2, PRMT1, NOCT, MYL9, RBBP5, SEPTIN9, ITPR3, EFNA4, ARPC2, MDGA2, MPP2, DAAM1, DHRS1, PHIP, TTC19, CDC73, PKP3, PARP9, LGI4, COPE, NOL8, MAFK, MORC4, COIL, THOC2, TRA2B, BAG5, MCM10, NEMP1, ASPA, RGPD2, PARVG, EMID1, WDR35, RFWD3, BLVRB, WDR74, CTBP1, LIMA1, RUFY1, WDR5B, DDB1, KLC2, SAFB, EFHC2, TEC, CUL2, EPHA2, CDK13, RNPS1, STAG2, TGDS, MEN1, CDK16, DDX20, FGR, EXOG, GPSM3, NRM, DSN1, PIBF1, DMAP1, TIMM13, NGRN, VPS4B, SRPK3, NOP2, FLNC, SMYD5, STAU2, RFC4, DNPEP, PLRG1, ADH1B, RELB, CSPP1, REV3L, HCAR2, RIPK2, KIF6, PLCB1, ACTB, BICD1, TXLNA, KAT2A, USH2A, UMPS, EIF3A, KRI1, OPN4, COG8, DSEL, AP3M2, HMGA1, DEK, MON2, PQBP1, ACTN3, ATF1, RADIL, MYH9, SYNPO, UBR1, SP140, PKHD1, MYH6, CPNE2, MYO1D, OTUD3, DDX25, NBPF9, MLLT6, UBL5, AMHR2, KLC1, TIMD4, LRRK1, LRRK2, NXF1, CLIP1, PALM2AKAP2, DDX21, CNNM1, TBX3, NCOA5, FLNA, BMS1, RIOX1, CABP1, SRP14, STK25, TPM1, NUP88, EIF3E, NHP2, PINX1, WDR24, DNM2, NAF1, MYLK3, PHF5A, PLOD1, LARP6, ARF3, BRCA1, SSRP1, BAZ2A, TRRAP, RPGRIP1L, TDRD1, LYAR, GGA3, SPTA1, CDO1, BST1, PGAM1, MTCL3, CEP55, DDI2, NACA, MDGA1, GABPA, YLPM1, ATG9B, NXT1, IPO5, RAB35, SPAG9, SUN3, TENT4A, PHGDH, NAT10, ENY2, OLIG1, SKIC3, PABPN1, INPP5D, STAG1, KIF15, GRM1, TUSC1, GMPPA, PIN4, PIDD1, SAFB2, SCG2, DNMT1, TRIM8, PRR36, CDC7, EIF3H, PWP1, PPIE, PYM1, BMX, SULF2, SND1, CEP89, CALM1, RMP64, KNL1, SPCS2, TMTC1, TPO, ERH, CDS1, AMPD3, WBP1, EHD1, GULP1, ZBED6, PNO1, VPS4A, NDC1, DOCK9, ANXA11, OR8U1, DR1, EFR3A, NPC1, BECN2, ASTL, SKAP2, PRSS3, APC, RMI2, RGPD4, LSM7, NOLC1, JAM2, FCF1, SELENOV, ARAP1, EDRF1, SMUG1, ARF6, SDC1, IL18, DDX5, KLC4, CPSF7, KCNQ3, AP2A2, PRSS2, RRBP1, KCTD2, CNOT6, ANO8, YAP1, MYL10, TRAP1, WIZ, PCBP1, MESD, SRPX, LAMA1, RRS1, MUL1, RIN1, IGF2, NOP10, HBG2, LLPH, RPA1, LMTK2, THAP4, TRAF5, ADCY5, STING1, EHD2, RRP1B, TSC2, PKP4, TIGD6, HBG1, GSDMD, PEX1, ATL1, APOB, CLIP2, ECE1, CLPB, CCNB1, RGPD1, NDC80, AFAP1, TCEA2, DOCK4, MAST1, HAND2, SPMAP2, NPAS4, RNPC3, BAZ1A, DRC2, ALDH2, CLCA2, DKC1, GSTM1, SBNO2, GNAT2, AGRN, MYO16, FANCL, LAMA3, TPRN, DOCK5, CDC42BPA, WDR89, PELO, PUS7, TBP, HNRNPD, RRP1, SF3B4, BATF, KDM5D, TOP3A, ITGAM, PHF24, FCRL1, KIF3C, DPEP3, TKT, PGS1, CBX3, CDK3, NOL6, NPM1, RAP1A, PUM3, MUC5B, GPC3, EEPD1, SCLT1, HERC1, CTCF, CENPQ, CATSPERT, LMNB1, TMED3, UACA, DPY30, WWC3, PLCB4, MAK, NUP35, DSG4, TTLL6, XAB2, NRBF2, NUDT21, PARP1, LUZP1, MAEL, KRT35, MTA2, GPC1, PSD2, PCBP2, UPF1, PTBP1, CALD1, ABCG4, IPO11, PDE6C, NSD2, UBL4B, STK24, HMGN2, GDE1, TMX3, HABP4, TDRD3, ABCG1, ANLN, SMC1B, NR0B1, ADCY4, TLR2, TMOD4, CPVL, HERC3, BFSP2, MTMR4, RSF1, RBP2, EEA1, PBRM1, FES, SDHA, FRMD5, MAGOHB, HNRNPR, BAP1, CARF, NRBP2, KMT5A, DHX16, NPR1, HLTF, PXMP2, IFIT2, MYH7, CLUL1, OGG1, MYL3, AUTS2, GBA2, HELZ2, GNL3L, BTBD7, CDK5, TMOD3, GNAI1, KCNH1, PER2, MCM4, NVL, SBF1, HEXB, ABCF3, GET3, HBB, INSRR, TDRD7, GON4L, ARL16, NAV1, G3BP2, DHX33, SPG7, CDK18, TTI2, KIFC3, NUP58, HNRNPU, PPP1CB, SLTM, CDCA2, POTEI, TDRD5, HNF4A, NCOR2, GMEB1, P2RX1, SS18, RRP7A, OR6M1, UTP23, RCOR2, BASP1, ZGRF1, TFPI2, FXR2, RAMP2, ZMIZ1, NUMB, MYT1L, WDR6, MMP24, STAU1, TNKS, PSMD5, SRRT, WDR43, MYO5A, MAEA, FSBP, NUP54, CARTPT, LDHA, CALM3, SF3B3, GSTZ1, LIFR, XRCC1, FAAH2, DDX55, RCC2, VPS41, RIOK1, REG4, ACTN1, PPP1R12A, HIP1R, NKRF, CDC5L, DDX23, APLP1, BANP, TPTE2, GNA14, ESF1, TRIO, IL23R, SSBP1, MARF1, PTBP2, TENT2, ASB7, LAMC1, BPNT1, RBMX, PPIG, POF1B, UBE2S, GCDH, ACTC1, GTPBP4, TECR, CDK15, NLRP2, AGTR1, RSRC2, EIF3D, HUWE1, CBR3, RIPK3, TAOK1, AIF1, CYS1, EIF3G, RCN2, NEMF, OCA2, HNRNPM, ILDR1, HMCN1, PNMA5, TAP1, MROH1, KIF11, MFN1, UQCRQ, HBE1, DDX52, WDR5, TIAM2, SASS6, SUMO3, EPHA4, POTEJ, H2AZ1, CD109, FBXO16, VWA8, NSUN2, SNX13, ASB15, STPG2, SALL4, SURF6, DGKK, RAB10, INF2, IQCN, GRWD1, STRN, SRSF3, FBLN7, KCNC3, TEKT2, ATAD5, KIT, ECE2, POTEE, NOP56, NMT2, APOA5, STK11, NOL9, EEF1G, ATRX, BAK1, ARF5, TPT1, RBM28, RGS4, PIM2, PPIF, HTR5A, NSL1, HAUS4, PMS1, POP4, ILF2, TANC1, RAB8A, UTP3, SPECC1L, CHD1, FANCC, ZZEF1, MSH4, CDK10, CASS4, PAF1, CGNL1, SLC9D1, SNRPD3, CDK20, AP1M1, CAGE1, VWA3B, PHF6, KDM5B, DHX37, VEGFD, OTUD1, S1PR4, SVIL, MOAP1, PSPC1, TPM2, NXT2, CASR, ESRP1, NID1, ERC2, CAPZB, LYN, RAB15, ALYREF, CHD7, AKAP8, CPT1B, ARMC2, MX2, LARP1, SOX6, UBXN8, HMGN4, CPNE7, PLOD3, ESM1, KIF23, FSHR, VCAN, MYH4, AQR, SRP54, CAV1, XPC, TWF1, KRT36, GSTM5, NOP58, POLR2I, NID2, MFAP1, NUCB1, NGDN, DDX3X, CREB1, LRGUK, RTRAF, GAR1, C1QBP, MAFF, RAP1B, TRA2A, EIF3L, CCDC59, TIAM1, TTC28, U2SURP, LMOD3, UBC, MCM3AP, HSF1, AP5S1, MYL6, CDK6, PMS2, SACS, NDE1, MYH10, VPS18, BANF1, CEBPZ, CLMP, ZBED3, MAML2, ZFP69, MYLK4, HERC2, ADCY2, JKAMP, MGST3, ING2, CLSPN, PWP2, RAN, TREM2, TBXAS1, HERC5, NAA38, CDNF, LYPD3, CAPG, EPS8, ANAPC5, ZFPM2, ERN1, FSD1L, TAF4, ANXA5, EIF3C, OAS2, WDR18, MCM2, MSL1, PRPF3, TAF4B, UTS2, CBX8, NUCKS1, TASOR, H1-10, MRM3, KCNC1, PRRT4, ORC3, RNF17, RHOF, AKAP9, SPTLC2, EXOC3, UQCRH, ASXL1, CCL21, RAD21, TLN1, SMG6, HIF3A, URGCP, NALCN, TRUB1, PPIB, IL2RB, RORC, GNPTG, MYH14, DDX17, SRSF2, ACACA, ERBB2, EDC4, NNMT, MERTK, TNPO3, COG6, RTN3, NCOA7, HPS6, AP2A1, VPS39, COG2, HCFC2, CDK4, DECR1, SHOX2, SDK1, MYCBP, CDC42BPB, PUF60, DDX1, DSG2, ECPAS, ZPBP, EMC10, MYO1C, EEF2, DDX3Y, BMAL1, LACTB, HGF, NEK2, NUP43, TRPV4, PML, RIC8B, IFT81, ATP9B, DHX15, UBR3, CDK1, TAF1, LARP4, RTTN, PTBP3, ISG15, DDX31, ASB14, CCDC9, MED12, UXS1, LUC7L, PRKDC, CDC40, MYLK2, CPSF6, RRP8, MYO19, SKAP1, CDK9, SLMAP, GPX7, CHD4, RBM46, MYZAP, RIOK3, DTX3L, SSR2, TET3, S100P, PPM1K, MACF1, TEFM, TTC7B, MAFG, DDX50, ITPR1, SF3A2, SP110, C18orf54, EAF1, GPRC5A, NPM3, WDR48, TTF1, ZEB1, IQCH, MCM7, CROCC, CWC22, ABCB9, TGM4, AS3MT, HM13, KIF14, MIGA2, FLNB, CHTOP, MTA1, KCTD1, IFIT1, GLE1, NUP62, ITSN2, GLYR1, BTF3, RUFY2, CHD5, SLIT2, PRDX3, SRSF4, PGAP1, TROAP, DUOX1, NQO1, NUBP2, NOC3L, HCK, AMFR, IL3RA, NOA1, FREM2, DHX9, TEP1, NBN, POLR2G, MKKS, CBX1, SP9, CLMN, RBM23, UGDH, KNDC1, ATXN2, KDM5C, PPIL3, SNX22, TAB3, KSR2, PRDX4, MGA, AGR2, SEC13, CBLL1, REG3G, UBE4B, LCK, TONSL, ATG2A, RBP1, PTPRB, ASAP2, NFS1, NUP93, AARD, USP9Y, CD59, DRC1, PDE3A, FLOT2, HNRNPF, BDP1, SNX25, HBS1L, PCF11, PPP4R4, AMOT, INTS7, MYH3, NRDE2, POLR1D, HMGB1, KCNH6, GPR62, ESPL1, PZP, CNTN1, MAZ, RET, MAGI2, KAT6B, TFR2, HDAC1, ZMAT2, RBM8A, ISY1, APLP2, AEN, IPO13, PLCD1, DDX18, NUP98, NAA10, SMYD3, TXLNB, SIM2, GPR37, CEP41, SLIT3, PIP, NEK9, GNAI2, TMA16, TUT4, NOS3, THSD4, SRRM1, FLII, MYLK, CERS3, NEFM, RPAP3, PDILT, MPHOSPH10, KTN1, NSRP1, WDR36, DGCR8, TFAM, RPF1, EIF3J, BPI, TOP2A, CWC15, MYO1H, DDI1, AHSP, STAM2, CCAR1, RGS22, ST18, RHOH, ANXA2, ELK1, TNNC1, XKR7, SBNO1, SMNDC1, EIF2D, SHBG, APEX2, BROX, BZW2, ELP1, ADH1A, RCN3, EVPL, RPA2, MAK16, NOS1AP, TRPV5, GSTM3, BRPF1, SRA1, IGBP1, E2F4, PARP12, TDRKH, EPHA1, PRPF19, NOP14, PLCD3, PRKRA, MFAP4, CISD3, PIGO, FBXL13, UBA3, KIF4B, HMGN3, AP3B2, RBM10, GDPD3, NDST2, JCHAIN, LAS1L, LIN7B, MYH1
